Source: Rummagene, which extracts columns of genes from supplementary tables. Genes are given as human symbols even where the study used another organism, and not in the table's order.

Genes (6): C7 C2 C6 C5 C3 C4A
Column: 41467_2024_50400_MOESM1_ESM.pdf-28-C1

Genes (6): C4A C7 SUPT20H C2 C6 C5
Column: 41467_2024_50400_MOESM1_ESM.pdf-28-C16A

Paper: PMC11263680
